Paper: PMC11846197 (part 1 of 3)
Source: Rummagene, which extracts columns of genes from supplementary tables. Genes are given as human symbols even where the study used another organism, and not in the table's order.

Column: 12864_2025_11364_MOESM1_ESM.xlsx-Table_S2-Unnamed_3
Genes (25): ADCY2, ADRA2A, APH1B, CEP290, CNOT7, COL4A3, COL6A3, ELF1, FZD6, IRAK4, KCNIP3, LEP, METTL15, NTRK2, OXR1, PAFAH1B1, PCBP4, PPARGC1A, RAD21, RPE65, SEMA3E, SLC7A2, SOS2, SRSF1, TWF1

Column: 12864_2025_11364_MOESM1_ESM.xlsx-Table_S2-Unnamed_4
Genes (40): ADCY2, ADRA2A, ALDH1A1, ALDH1A2, APH1B, ARFIP2, ASAP1, CAMK2D, CAPZA2, CCNB1, CEP290, CNOT7, COL4A3, COL4A4, CXCL9, DPP4, DTD1, E2F8, ENO1, ESR2, GNG8, HES1, IRAK4, LEP, MICAL3, OR10C1, OXR1, PAFAH1B1, PPARGC1A, PRKCE, PRL, RAP1A, RBL2, SF3A1, SLC24A3, SOS2, SRSF1, TFB1M, TUBB4B, TWF1

Column: 12864_2025_11364_MOESM1_ESM.xlsx-Table_S2-Unnamed_5
Genes (41): ADCY2, ADCY5, ALDH1A1, APH1B, ARFIP2, CAMK2D, CAPZA2, CCNB1, CENPH, CEP290, CHMP4A, CLIP1, CNOT7, COL4A4, DPAGT1, DPP4, E2F8, EDC3, FZD1, H1-8, HES1, IFT46, KCNIP3, LTBP2, MICAL3, NDOR1, NUMB, PAFAH1B1, PLIN5, PRKG1, PRL, RAP1A, RBFOX1, SCIN, SDAD1, SF3A1, SLC34A3, SOS2, TRDMT1, TUBB4B, VAV3

Column: 12864_2025_11364_MOESM1_ESM.xlsx-Table_S2-Unnamed_6
Genes (53): ABCC5, ADCY5, ADRA2A, AQP8, ARFIP2, CAPRIN1, CAPZA2, CCNB1, CDK6, CENPH, CEP250, CEP290, CLIP1, CLK3, CNOT6, CNOT7, COL4A1, COL6A3, CYP3A5, DKK2, DPP4, DYNC1I1, ESR2, FAIM2, GABBR2, GNAI2, GNG8, GRM5, H1-8, IFT43, IL13, KCNIP3, MAPK8, METTL14, MICAL3, MVK, MYD88, NDOR1, NOTCH2, PIK3R1, PLIN5, PPARGC1A, PRKCE, PRKG1, RAP1A, SCIN, SDAD1, SNW1, SRSF1, STC1, TUBA8, VAMP4, VIL1

Column: 12864_2025_11364_MOESM1_ESM.xlsx-Table_S2-Unnamed_7
Genes (57): ADAM17, ADCY1, ADCY2, ADCY5, AGO3, AKAP13, ALDH8A1, ANG, ARFIP2, ATF1, CAPZA2, CAPZB, CAVIN3, CCL2, CCNB1, CCNE2, CENPH, CEP250, COL4A3, CPAP, CYP3A4, ENO2, ESR2, F2, FSHR, GABARAPL1, GNAI2, GNAO1, GNG8, HES1, IL4, KNL1, MICAL3, MYD88, PEX5, PLCG2, PPARGC1A, PPP1CB, PRKCE, RAD51, RAP1A, RBL2, RBM22, SCIN, SF3A1, SLC34A2, SMAD2, SNRNP70, SNW1, STC1, TJP1, TMED10, TTLL1, TUBB4B, VIL1, WASF1, YWHAE

Column: 12864_2025_11364_MOESM1_ESM.xlsx-Table_S2-Unnamed_8
Genes (57): ADCY2, ADCY5, ADCY9, ANG, CAMK2D, CAPZA2, CAPZB, CAVIN3, CCNB1, CCNE2, CDK1, CELF3, CHMP4A, CNOT4, CNOT7, COL4A4, COQ2, CPAP, CXCL9, CYP4A22, EIF2B4, F2, GABARAPL1, GLI2, GNAI1, GNAI2, GNAQ, GNG8, H1-8, HNRNPF, KCNIP3, KNTC1, MAPK8, MMP13, NOTCH1, OR2J3, PLIN5, PRKCB, PRL, PTH, RASA1, RPE65, SCP2, SDAD1, SF3A1, SFN, SLAIN2, SLC24A2, SMAD2, SORCS3, THBS2, TMSB4X, TUBA8, TUBB4B, VIL1, WASF1, YWHAE

Column: 12864_2025_11364_MOESM1_ESM.xlsx-Table_S2-Unnamed_9
Genes (52): ADCY1, ADCY5, AKAP13, ANG, ARFIP2, BDNF, CAMK2D, CAPZA2, CAPZB, CD5, CDK1, CENPH, CEP41, CHMP4A, CLASP1, CNOT1, CREBBP, CRPPA, CTH, CYP1A1, DPAGT1, ESR2, FECH, FYN, FZD1, GNAI2, GNG5, GRM1, H1-8, HES1, IL13, LNX1, MCF2, MFAP2, MMP13, NKD1, NTRK3, PDGFRB, PIK3R1, PRKCB, PRKCE, PRL, PRPF19, SCIN, SLC12A1, SLC8A1, SNCA, SNRNP70, TMSB4X, VIL1, YWHAE, ZNF274

Column: 12864_2025_11364_MOESM1_ESM.xlsx-Table_S2-Unnamed_10
Genes (60): ADAM17, ADCY2, ADCY5, ADCY9, ADH4, ANG, ATF1, BPTF, CAMK2D, CAPN2, CAPZB, CCNB1, CDK1, CENPH, CHMP4A, CLASP1, CTNNA2, DCT, DNAAF11, DPP6, FIS1, GABRB2, GNAI2, GNAQ, GNG10, IFT46, IST1, KIF2B, KIT, MAP3K3, MAPK10, MICAL3, MVD, NR4A1, NSRP1, NUF2, PAPOLB, PDGFRB, PEX5, PFKFB3, PIK3R1, PLXND1, PRKCQ, PRL, RBM22, SCIN, SF3A1, SLC6A4, SNCA, STC1, SYT1, TBCA, TIAM2, TINAG, TMSB4X, TNFAIP8, VAMP4, VIL1, WASF1, YWHAE

Column: 12864_2025_11364_MOESM1_ESM.xlsx-Table_S2-Unnamed_11
Genes (61): A2M, ANG, ARFIP2, ARPIN, BAX, CAPZB, CAVIN3, CCL2, CCNB1, CCNE2, CD5, CDK6, CHMP4A, CLASP1, CLU, CREBBP, CXCL9, DGAT2, DPAGT1, EIF6, ESR1, F2, FGF7, GABRB2, GNAI1, GNAO1, GNAQ, GNG5, GNG7, H1-8, IL4, KCTD1, KIF2B, KLHL13, MAPK8, MEF2A, MICAL3, NAPB, NOTCH4, PARN, PDGFRA, PDGFRB, PPARGC1A, RASA1, RBM22, RER1, SDCCAG8, SFN, SLAIN2, SLC6A4, SNCA, STMN1, TAS1R2, TIAM1, TMSB4X, UGT2A1, VAMP4, VAV3, VIL1, WASF1, YWHAE

Column: 12864_2025_11364_MOESM1_ESM.xlsx-Table_S2-Unnamed_12
Genes (61): ADCY1, AKT3, ANG, ARPIN, BTRC, CACNB2, CAMK2D, CAPZA2, CAPZB, CCNB1, CCNE2, CDC14A, CDK19, CELF3, CENPH, CEP41, CHRM3, CLU, COP1, CREB3L2, CXCL9, DDX6, DPAGT1, DSTN, FGD2, GGPS1, GNAI2, GNAO1, GNG10, GNG8, IFT46, IL13, KCNAB2, LMO4, MAPK8, MCF2, MET, METTL15, NCOR2, NEDD8, NUP133, PLS1, PNPLA4, PRKACA, PRKAR2A, RASA1, SAMHD1, SCIN, SDCCAG8, SERPINF2, SNAP29, SNCA, SNW1, STMN1, STRADA, TCF21, TMSB4X, TNFAIP8, TUBA8, USP37, YWHAE

Column: 12864_2025_11364_MOESM1_ESM.xlsx-Table_S2-Unnamed_13
Genes (59): ADCY5, ADCY9, AHCTF1, AKT3, AP1M1, ARPC1A, ARPIN, ATP1B3, CAMK2D, CAPZA2, CAT, CDK1, CDK5R1, CDK7, CENPH, CEP250, CEP41, CHMP4A, CHRM3, DSTN, ENDOG, FHIP1B, GNAI1, GNAO1, GNAQ, GNG2, GNG7, GNG8, IFT46, IL4, JAG2, KCTD1, KIT, MAPK10, MET, MYO10, NLK, NR1H4, OFD1, P2RX4, PDGFD, PLS1, RASA1, RBFOX2, RETSAT, SBDS, SCLY, SCN8A, SERPINF2, SKIC3, SNCA, SQSTM1, STRADA, SYNE2, TIAM2, TTLL1, VAMP4, VIL1, WASF1

Column: 12864_2025_11364_MOESM1_ESM.xlsx-Table_S2-Unnamed_14
Genes (58): ARFIP2, ARPC1A, ARPIN, BAX, CAMK2G, CAPN2, CAPZB, CDK1, CDKN2A, CENPH, CEP41, CPAP, DPAGT1, ENAH, F2, FGD4, FHIP1B, FOXL2, FZD1, GABARAPL1, GNAI1, GNB4, GNG5, H2AX, KCNC2, KCTD1, LSM6, MFF, MVK, MYD88, MYO10, NME7, NOTCH3, NUDC, OFD1, OR2G2, PDGFRA, PRKAR2A, PRKAR2B, PRPF19, RAC1, RASA1, SAMHD1, SBDS, SCIN, SDAD1, SIGMAR1, SLAIN2, SLC17A1, SNCA, SNW1, TBCA, TIAM1, UGT1A6, VDR, VIL1, WNT2, YWHAE

Column: 12864_2025_11364_MOESM1_ESM.xlsx-Table_S2-Unnamed_15
Genes (59): ABR, ADCY1, ALMS1, ANG, ARPC1A, ARPIN, BAX, CAMK2D, CAMK4, CAPZB, CCL22, CCNA2, CCNE2, CDK1, CDKN2B, CENPT, CHCHD3, CHMP4A, CTBP2, CXCL9, DGAT2, EDNRB, EXOSC7, F2, FIS1, GABARAPL1, GNB4, GNG3, GNG5, KNL1, MAP3K13, MEF2A, MTRF1L, MYD88, NDUFS1, NEO1, NSRP1, PDZK1, PLD1, PRKAR2B, PRKCH, PRKCI, PTH, RAC1, RAD51, RFNG, SACK1D, SAMHD1, SLC6A7, SMAD2, SNTA1, SORCS3, STRN3, TMED10, TMSB4X, TUBA8, VAMP4, WASF1, WASL

Column: 12864_2025_11364_MOESM1_ESM.xlsx-Table_S2-Unnamed_16
Genes (59): ABCC8, ADCY9, ALMS1, AP3S2, ARFIP2, ARPC1A, ARPC5, CAMK2G, CDK1, CEP250, CEP72, CIB1, CLK3, COL4A1, COMP, CYP4A11, DPAGT1, EXOSC2, FGD2, GNB4, GNG10, GRM1, IGF1R, IL5, ITSN1, KCTD1, KIF2B, LMO2, LRP6, MYD88, MYO5B, OFD1, P2RX4, PDGFD, PDGFRA, PRIM2, PRKACA, PRL, RAC1, RASA1, RBPJ, ROBO1, SCIN, SDAD1, SIGMAR1, SKA1, SLAIN2, SLC36A2, SMAD4, SRPX2, SRR, STRN3, TFB1M, TMSB4X, TYR, VAMP4, VIL1, WASL, YWHAE

Column: 12864_2025_11364_MOESM1_ESM.xlsx-Table_S2-Unnamed_17
Genes (56): ADCY5, AKAP13, ANG, ANXA11, ARFIP2, ARPC5, AVPR2, CACNB2, CAMK2D, CAVIN3, CDK1, CDK5R1, CEP70, CEP72, CHMP4A, CLU, COLEC12, COX7A2L, CPAP, DSTN, EDA, FAIM2, FIS1, FOXL2, GNG10, GNG7, KCNC2, KCNJ3, KIT, KNTC1, NDUFS1, OBSCN, PKIA, PLG, PRKAR2B, PRKCB, RAB3C, RAD51, RASA1, SAMHD1, SCN5A, SLC38A3, SMAD2, SNCA, SQSTM1, STAG2, SYT1, TFDP2, TMED10, TRIM38, TUBA8, VAMP4, WASF1, WASL, XRN1, ZNF274

Column: 12864_2025_11364_MOESM1_ESM.xlsx-Table_S2-Unnamed_18
Genes (54): ABR, ADAM17, AKAP9, ALMS1, ARPC5, ARPIN, BAX, BTBD9, CACNA1A, CAMK2D, CAPZB, CCNA2, CDK1, CEP70, CIB1, COG7, COMP, DCX, F2, FGD4, FOXO3, GABBR2, GNAI1, GNAO1, GNG2, GNG3, GNG5, GNG7, IL13, IL4, ITGB1, KCNMA1, KCTD1, KIT, KNL1, LSM5, MAPK8, MFF, NAPB, PLK1, PRKG2, RAC1, RAD51, SCAND1, SCIN, SDAD1, SERPINF2, SLAIN2, SLC6A11, SLC6A4, SMAD4, SRR, TIMM10B, VAMP4

Column: 12864_2025_11364_MOESM1_ESM.xlsx-Table_S2-Unnamed_19
Genes (53): ABCC8, ABLIM1, ABR, ADCY1, AKAP9, AKT3, ANG, ARCN1, ARFIP2, ARID5B, ARPC1A, CACNB2, CAPZA2, CEP72, DPAGT1, DPPA3, DSTN, ETV1, FAIM2, GNB4, GNG3, IFT20, ITGB3BP, LMO4, MEF2A, NFATC1, NINL, NME7, PDE10A, PDZK1, PIK3R1, PKD2, PLCB4, PLIN5, PRIM2, PRKACA, PRKCB, PRL, RASGRF2, SAMHD1, SCIN, SFN, SLC9A9, SNAP29, SNW1, SNX17, SRR, STMN1, TGFBR1, TUBA8, VIL1, WASF1, YWHAE

Column: 12864_2025_11364_MOESM1_ESM.xlsx-Table_S2-Unnamed_20
Genes (53): ADCY1, ADCY8, AGPAT1, ARHGEF3, ARPIN, ATP6V1A, BDNF, CAMK2D, CAPN3, CDK1, CEP70, CIB1, CLASP1, DPP6, DSTN, FHIT, GATA5, GNAI1, GNAI2, IFT43, ITGA3, ITSN1, KCNMA1, KNTC1, MAD1L1, MCF2, MCM7, MEF2A, MET, NINL, PLA2R1, PLCB4, PRKACA, PRKAR2A, PRKX, RAC1, RAD51, RASA1, RGS17, SEC61A2, SFN, SLC6A4, SNX24, TBCA, TG, TMSB4X, TUBA8, UBE2C, VAMP4, VIL1, VPS33B, VWF, ZRANB1

Column: 12864_2025_11364_MOESM1_ESM.xlsx-Table_S2-Unnamed_21
Genes (52): ADCY7, ADCY9, AKAP9, ARFIP2, ARHGAP4, ARPC1A, BAX, BTRC, CAPN3, CAPZA2, CAPZB, CCL2, CDK1, CHMP2B, CTNNBL1, DCC, GNG10, GNG2, GNG3, HMGN3, INCENP, KCTD1, LIF, MCM3, MTM1, MYB, NR5A1, OAT, OBSCN, OPRM1, OR10G2, PDGFA, PEX5, PLCB4, PLK1, PPP3CA, PRKAB1, PRKACA, RAC1, RASA1, SBDS, SCIN, SLC2A12, SLC6A4, SMAD2, SNTA1, SRR, STRAP, TIAM2, VAMP4, WASL, ZNF274

Column: 12864_2025_11364_MOESM1_ESM.xlsx-Table_S2-Unnamed_22
Genes (49): ADCY8, AKT3, ANG, AQP4, ARPC5, ARPIN, ATR, CAMK4, CAPZA2, CAPZB, CAV1, CDC14A, CEP135, CRTC2, DNAAF11, EIF6, F2, FGD3, FHIT, GABRG2, GNAI1, GNAQ, GNG7, GUCY1A2, HK1, HMGB4, KIT, MAPK10, MTRF1L, NAPG, NINL, PDE5A, PIK3R1, PKNOX1, PLIN5, PLK1, PPP2R5E, PRKAR2B, RAC1, RAD51, RUVBL1, SAMHD1, SLC51B, STRADA, TBCA, UBE2C, VIL1, WASL, YWHAE

Column: 12864_2025_11364_MOESM1_ESM.xlsx-Table_S2-Unnamed_23
Genes (49): ADCY1, ADCY7, AP1M1, ARHGEF6, ARPC1A, ARPC5, ATP9B, CACNB2, CDC50A, CHMP2B, CLASP1, COX7A2L, CREBBP, CTNNBL1, DAP3, EDA, EDNRB, EPB41, FZD1, IGF1R, MCM2, NANOG, NAPB, NFAT5, NR4A1, NUMA1, NUMB, NUP155, OAT, PCSK1, PRKACA, RAB11A, RASGRF2, RBPJ, RPS6KA3, SCIN, SDCCAG8, SEC13, SNCA, SRPX2, SRR, TBCA, TDRD3, TIAM1, TMSB4X, TUBA8, VAMP4, VWF, WNT2

Column: 12864_2025_11364_MOESM1_ESM.xlsx-Table_S2-Unnamed_24
Genes (49): ABL1, ADCY9, AQP1, ARFIP2, ARHGEF3, ARPC3, ARPIN, BTRC, BUB1B, CAPZB, CASP6, CCNT1, CDK7, CEP135, COL4A1, COL9A1, DCC, F2, FOXP1, GNAO1, GNB1, GNB4, HMGN4, HYAL2, ITGA2, ITGB3BP, KCNAB2, KIDINS220, NME7, OAT, PKIA, PLK1, PRICKLE2, PRKAA2, PRKCI, RAC1, RASA1, RIPK2, SLCO1C1, SNW1, STRADA, STRAP, TGFBR1, TUBA8, VAV3, VIL1, WASF1, WASL, WNT7A

Column: 12864_2025_11364_MOESM1_ESM.xlsx-Table_S2-Unnamed_25
Genes (43): ABL1, AKT3, ANAPC5, AP1M1, ARHGAP4, ARPC5, ATP1B3, CDC14A, CDK1, CDKN2A, CENPP, COX19, DAP3, EPB41, F2, FOXO3, FRAT1, GABBR1, GNB1, HCST, IL5, IQGAP1, KIF2B, KIT, MEF2C, NDUFS1, NUMA1, PDGFA, PIK3R1, PRKAR2A, PRKCB, RAD51, SCIN, SLAIN2, SLC51B, SLC6A4, SLC8A1, SNAP29, TRAF6, UNC5D, VIL1, WNT3, ZBTB16

Column: 12864_2025_11364_MOESM1_ESM.xlsx-Table_S2-Unnamed_26
Genes (45): ABR, ADCY1, ADCY3, ANG, ARPC1A, ATP8B1, BUB1, CAPZA2, CASP6, CAT, CCL2, CDC50A, CDKN2B, CEP135, CREBBP, CTNNA3, CUL1, DDRGK1, DSTN, FECH, FGD3, FRAT2, GNG2, HK1, IL13, KCNB1, NEUROD6, NFKB1, PBLD, PDPK1, PRKAR1B, RDX, RGS18, SDCCAG8, SIGMAR1, SRPX2, SRR, STRAP, TCF7L1, TMSB4X, TNNC1, TYROBP, USH1C, VWF, WASF1

Column: 12864_2025_11364_MOESM1_ESM.xlsx-Table_S2-Unnamed_27
Genes (42): ATP2C1, CACNA1A, CAPZA2, CDC14B, CDK1, CDK7, CDKN2B, CEP41, DUSP6, EIF6, ENDOG, F2, FAS, FOXO1, HYAL2, LINGO1, MECOM, MEN1, MGLL, MMP7, NME7, PDE1A, PDGFA, PLA2R1, PLG, PPARG, PRKAR1B, PRKAR2B, PRKCB, PRKX, RASA1, SCIN, SLAIN2, SLC26A7, SNCA, TBCA, TMSB4X, TP73, TUBA8, UBE2C, VIL1, WASL

Column: 12864_2025_11364_MOESM1_ESM.xlsx-Table_S2-Unnamed_28
Genes (37): ANAPC7, ANG, ARHGEF6, ARPC1A, ARPC5, ATP10B, CCL2, CCNA2, CDK1, CDKN2A, EHD1, FECH, FGD2, GEMIN8, ITGA2, LAMA2, MAP3K5, MEF2A, NDUFAF6, OAT, OR2AE1, PCSK1, PEX5, PHPT1, PPP3CA, PRKACA, PRKAR2A, PRKCB, PTGFR, RAC1, SAR1A, SEC11A, SLC6A4, TTLL1, WASF1, WASL, YWHAE

Column: 12864_2025_11364_MOESM1_ESM.xlsx-Table_S2-Unnamed_29
Genes (36): ADCY8, ADCY9, ARPC3, ARPIN, CAPZB, CDKN2B, CEBPA, CHUK, DNAAF11, DSTN, DUSP6, ENDOG, F2, GABRG2, GNB4, GNG3, MYO1D, NCOR1, NUDC, NUF2, OPRM1, PIK3CB, PKIA, PTH, RAC1, SEC61A1, SERPINF2, SLAIN2, SMAD4, SMC1B, SRPX2, TBCA, TRIP12, VWF, WNT2, YWHAE

Column: 12864_2025_11364_MOESM1_ESM.xlsx-Table_S2-Unnamed_30
Genes (35): ADCY7, ANG, ARPC1A, ATP2C1, BIRC2, CAPZA2, CDC42, CDK1, CDK13, CEP41, COX7A2L, EDN2, FECH, GLP1R, GNAI1, HJV, IQGAP1, KIF23, NAP1L1, OAT, PDGFC, PKIA, PTGFR, RAC2, RASA1, RILPL2, SLC30A5, SNX17, SQSTM1, STAG2, TNNC1, VIL1, WASL, WNT7A, YBX1

Column: 12864_2025_11364_MOESM1_ESM.xlsx-Table_S2-Unnamed_31
Genes (35): ABCA9, ARPC5, CAPZB, CCL2, CCL27, CCNA2, CDC42, CDC45, CLASP1, COG7, COL4A1, DTNBP1, DUSP6, FGD4, KCNB1, MTM1, MYO10, NLK, PEX5, PHPT1, PIK3R1, POMC, PRKACA, PRKAR2B, PSMA4, RAC1, SCIN, SHC3, SNCA, SPOP, SYT1, TFAM, TTLL1, VIL1, WNT3

Column: 12864_2025_11364_MOESM1_ESM.xlsx-Table_S2-Unnamed_32
Genes (36): ABR, ARCN1, ARPC3, ARPIN, CACNA1A, CCNE1, CDK5R1, CFTR, CTBP2, CTH, CUL1, DGKG, ENTR1, EPB41, F2, FASLG, FURIN, GNAI1, GSK3B, ITPR3, KIF2B, MYO10, NAPB, NUF2, PEX5, PLXNA1, POLR3A, PSMB8, RASA1, RBM22, SERPINF2, SLC6A9, SNAP29, TBCA, VWF, WASF1

Column: 12864_2025_11364_MOESM1_ESM.xlsx-Table_S2-Unnamed_33
Genes (35): ADCY8, BCL2, CDKN2A, COL3A1, COX19, COX7A2L, CYBA, F2, FECH, HMGB4, IGF1R, MGST1, MITF, MTM1, MYO10, OAT, OPRM1, OR2S2, PBLD, PIK3R1, PLK1, PSMB9, RAC2, RASA1, RBBP8, RDX, RPH3AL, RUVBL1, SEC11A, SLC22A3, SPOP, STRAP, TGM2, VWF, ZNHIT1

Column: 12864_2025_11364_MOESM1_ESM.xlsx-Table_S2-Unnamed_34
Genes (34): AKAP13, AQP8, ARPC1A, BTC, CAPZB, CDKN2B, COG7, CTH, DRC1, DTNBP1, DUSP6, EDN1, FBXO8, GNG3, GRK3, IGF1R, KIF23, KIF2B, MAD1L1, MCM7, MYO10, NR4A1, PIK3CB, RGMB, SBDS, SCIN, SEC61A1, SFN, SLC22A9, STRAP, TCF7L1, TDRD3, TMSB4X, USP15

Column: 12864_2025_11364_MOESM1_ESM.xlsx-Table_S2-Unnamed_35
Genes (34): ACACB, ACTA2, ARCN1, ASF1A, ATP9B, BMP3, CDK5R1, CDKN2B, COL6A2, CREB3L4, DNAJC2, EIF6, F2, IGF1R, ITSN1, LONP1, MCM3, MSH2, NRCAM, PRKX, PSMA4, PTCH1, PTH2R, RASA1, RBL1, SEC61A2, SLAIN2, SNAP29, SPARC, SYTL2, TGM2, USP15, WASF1, WASL

Column: 12864_2025_11364_MOESM1_ESM.xlsx-Table_S2-Unnamed_36
Genes (31): ADCY3, ANG, ARPC3, ARPC5, BMP3, CFTR, CLSTN3, COX7A2L, F2, FECH, FOXP1, GDNF, GLP1R, GSK3B, HMGN4, IGF1R, LPO, MCM2, MDM4, MGST1, PDPK1, POT1, PRKACA, PRKCB, RDX, SCIN, SKA1, SLC10A3, SRC, TGFBRAP1, UBE2C

Column: 12864_2025_11364_MOESM1_ESM.xlsx-Table_S2-Unnamed_37
Genes (34): ARHGAP10, ATP1B3, ATP6V0A2, BMP3, CAPZB, CCDC124, CHCHD4, DGKH, DNAAF11, FBXO8, KIT, MAPKAP1, MEF2C, MSH2, NDUFAF6, OBSCN, OPRM1, PIK3R1, PLXNA3, PPP3CA, PRKACA, PRKCB, PSMB8, SCAMP5, SCIN, SENP2, SERPINF2, SGK1, SLAIN2, SMAD3, SMAD4, TMSB4X, UBE2C, WNT3A

Column: 12864_2025_11364_MOESM1_ESM.xlsx-Table_S2-Unnamed_38
Genes (34): ACTA2, ADCY1, ANAPC10, ANG, AP4M1, BDNF, CCL2, FSCN2, IGF1R, ITPR3, KIT, MDM4, NAP1L1, NFATC3, NRP1, OFD1, OPRM1, PHLPP1, PIK3R1, PSMB9, PSMD11, RAC1, RALB, RASA1, SCAMP5, SGK1, SKA1, SNAP29, STMN1, TCF7L2, THBS4, USH1C, VIL1, WASF1

Column: 12864_2025_11364_MOESM1_ESM.xlsx-Table_S2-Unnamed_39
Genes (31): ADCY8, CASP9, CBR4, CDC7, CLSTN3, DPP6, DSTN, EDN1, FOXP1, FZD10, GSK3B, IGF1R, KIT, MCM7, MEF2A, MGST1, NCAN, NPSR1, PDGFA, PEX5, PI4KA, PIK3R1, PLK1, RDX, RILPL1, RNF169, RPA3, SERPINF2, SLC39A8, STPG1, WASL

Column: 12864_2025_11364_MOESM1_ESM.xlsx-Table_S2-Unnamed_40
Genes (34): ADCY7, ANG, AP3S2, ARL6, ARPC5, BDNF, DNAAF11, FBLN5, GK5, HSP90AB1, KIF2B, MCM3, MEF2A, MEF2C, MIS18A, PDE1A, PDE4D, PPP2R5E, PPY, PTTG1, RBM22, RHOF, SBDS, SGK1, SLAIN2, SLCO4C1, SLIT3, SNCA, STAT6, STPG1, TMSB4X, VIL1, VWF, WNT16

Column: 12864_2025_11364_MOESM1_ESM.xlsx-Table_S2-Unnamed_41
Genes (29): ANG, AP2A1, ARPC1A, ATR, BDNF, BUB1B, CAPN3, CER1, CETN1, DPYSL4, FSCN2, FZD8, NAP1L1, NAPB, NR4A1, NUDT21, NUP133, PBLD, PEX5, PIK3R1, PRKACA, PYY, RAB3C, RASA1, RASGRP1, SLC28A1, STRAP, THBS4, USP33

Column: 12864_2025_11364_MOESM1_ESM.xlsx-Table_S2-Unnamed_42
Genes (31): ABCC9, AHCTF1, AQP1, ARNT2, ARPIN, ASF1A, ATP2C1, BAX, BUB1, CBR4, CHP2, CIB1, COL4A1, DUSP6, EDN1, EIF6, ESR1, GNAT3, IGF1R, MCM2, NR4A1, P2RY12, PPP1R16B, PRKAR2A, PRPF19, SCP2, SERPINF2, SFN, STPG1, THBS4, WNT9B

Column: 12864_2025_11364_MOESM1_ESM.xlsx-Table_S2-Unnamed_43
Genes (30): BCR, BDNF, CDC42EP2, CNPY4, COX19, COX7A2L, CYBA, EIF6, GABRG3, GEMIN8, IFT20, ITGB6, ITPR3, MCMBP, NAPG, NTN4, PDE4B, PHPT1, PLCB1, PRIMPOL, PRKAR2B, RAC1, RHOF, SFN, SMAD3, SNCA, UBE2C, USP15, VIL1, VWF

Column: 12864_2025_11364_MOESM1_ESM.xlsx-Table_S2-Unnamed_44
Genes (32): ADCY8, ARPC1A, CAPN3, CCDC6, CDC42, CNTN2, DAPL1, DNAAF11, ERMN, IGF1R, KDELR2, LMO2, MAPK1, MCF2, MEF2A, NAPG, NFATC2, NR4A1, NUDC, NUDT21, OFD1, PEX5, PLK1, PRKCB, RPS6KA3, SBDS, SNCA, STEAP3, STRAP, TCF21, TLR9, ZFYVE26

Column: 12864_2025_11364_MOESM1_ESM.xlsx-Table_S2-Unnamed_45
Genes (31): ADCY7, ADCY9, ANKRD54, AQP1, ARPIN, ASF1A, ATP9B, AUNIP, BMP3, CHUK, DAAM2, DAPL1, DRC1, EDN1, EIF6, EMP2, H4C4, MEF2A, MYO1D, NAP1L1, OR5I1, P2RX4, PDGFA, PPP1R16B, PRIM1, RAC1, SFN, TLR9, TRIP12, TYROBP, VDR

Column: 12864_2025_11364_MOESM1_ESM.xlsx-Table_S2-Unnamed_46
Genes (31): ARPC3, ATP9B, CAPZB, CASP4, CASR, CBR4, CDC42EP2, CETN1, COX19, COX7A2L, CSRP3, DAPK1, FOXL2, GTPBP8, KIDINS220, LONP1, MEF2A, NANOG, NCK2, NR1H4, PKD2, PPARD, RPA3, SLC12A2, SNAP29, SNCA, TIAM2, TRPC5, TYMS, UBE2C, VWF

Column: 12864_2025_11364_MOESM1_ESM.xlsx-Table_S2-Unnamed_47
Genes (30): ALMS1, ANAPC10, AP2B1, ARPC1A, ARPC3, CAPZB, CASP4, CDH4, COL5A1, CSE1L, DAG1, DAPL1, ERMN, GABRA6, GDF10, HCRTR2, KCNAB2, KCTD5, KIF2B, KIT, MTA3, NLRC4, P2RX4, PRICKLE1, RALB, SNAP29, SNCA, STRAP, TMOD1, VDR

Column: 12864_2025_11364_MOESM1_ESM.xlsx-Table_S2-Unnamed_48
Genes (31): ASF1A, ATP1B3, CCNA2, CCNT1, CENPT, EIF6, EMP2, FOXO1, FSCN2, FYN, GNAO1, ITGB1, LMO2, MEF2A, MGST1, NDUFAF6, NUDT21, NUP133, P2RX4, PRKAR2B, PTTG1, RAC2, RANBP1, SFRP4, SLC2A13, SMAD4, SNAP29, TARBP2, TRAF3, VDR, VIP

Column: 12864_2025_11364_MOESM1_ESM.xlsx-Table_S2-Unnamed_49
Genes (30): AHCTF1, ANAPC5, AP2B1, ARPC1B, ARPIN, CINP, COX7A2L, CSRP3, FURIN, GNG5, KCNAB2, MGST1, MICU1, OR6F1, PBLD, PKD2, PLCG1, PRKCQ, RILPL1, ROMO1, SGK1, SH3GLB1, SKA1, TGFBR2, TMSB4X, TNNC1, UBE2C, UHRF1, VDR, WNT3A

Column: 12864_2025_11364_MOESM1_ESM.xlsx-Table_S2-Unnamed_50
Genes (30): ADCYAP1R1, AKT1S1, ARRDC3, ATP1B3, CAMK4, CAPZB, CASP4, CCND2, CEP41, CEP72, CLU, COX19, FOXL2, FOXO3, H1-1, HMGN3, HTRA1, HYKK, MTM1, MYL12A, NLRC4, PRKAR2B, RASA1, REEP4, SH3GLB1, SLC29A1, TFG, TMOD1, VIM, WASL

Column: 12864_2025_11364_MOESM1_ESM.xlsx-Table_S2-Unnamed_51
Genes (28): ARPC1A, ATP6V0A2, BAX, CEP70, COPB1, DTNBP1, FOXL2, GK, GNB1, HIF1A, ITGB1, KIF2B, MTOR, NDUFAF6, NLRC4, OR52J3, P2RX4, PBLD, PIK3CB, PTK2, SFRP1, SLC6A6, SNAP29, SYNE1, TCF4, TCF7L2, TMSB4X, USP15

Column: 12864_2025_11364_MOESM1_ESM.xlsx-Table_S2-Unnamed_52
Genes (30): ABCC8, ARPC1B, ASF1A, BAX, CCN2, CUL1, EDNRB, ERMN, FIS1, FZD10, GDF10, HIF1A, IGF1R, KNG1, LMO4, MGST1, MICU1, MSR1, NLRC4, NUDC, PIK3CA, PLK1, PPP3CA, PSMD11, RASA1, RASGRF2, SPTAN1, TMSB4X, UNC119, VDR

Column: 12864_2025_11364_MOESM1_ESM.xlsx-Table_S2-Unnamed_53
Genes (28): ABCA12, ADCY3, APP, ARHGEF3, BAX, CDK5R1, CEP41, CLU, DHFR, GDF10, GEMIN8, GNAT1, IGF1R, IL12RB2, MEN1, MYH11, MYL12A, NAPB, PIK3R1, PPP3CA, PRIM1, RAC1, RDX, SEC61A1, SH3GLB1, TIAM1, UBE2C, VANGL1

Column: 12864_2025_11364_MOESM1_ESM.xlsx-Table_S2-Unnamed_54
Genes (28): ANAPC7, ARL6, ATP9A, BAX, BDNF, CAT, CLU, DNAAF11, EXOSC2, FOXL2, FYN, GEMIN8, KDM8, KIT, LAMA4, NLRC4, OR2B6, PLXNA2, PRKAR1B, RAC1, RDX, REEP4, SFRP1, SRC, TLR6, TMSB4X, TYMS, WNT16

Column: 12864_2025_11364_MOESM1_ESM.xlsx-Table_S2-Unnamed_55
Genes (28): ALMS1, APP, ARHGAP4, ATP11B, BAX, CAT, CCN2, DNAAF11, DPPA3, FBXO8, FZD8, HSP90AB1, LMO4, MAP1LC3B, MIS18A, NDUFAF6, NLRC4, OR11G2, PIAS1, PKD2, PRPF19, RASA1, RILPL2, SEC61A1, SFN, SKA1, WASL, ZNHIT1

Column: 12864_2025_11364_MOESM1_ESM.xlsx-Table_S2-Unnamed_56
Genes (26): AKAP9, APP, ARPC5, ASPN, CENPT, CHUK, CPE, DCTN6, DNAJC2, DOCK1, FYN, GDF10, KIT, LUC7L3, MAPKAP1, MICU1, PDE7B, PDGFA, PPIH, RAC1, RPS24, SFRP1, SLCO1A2, TLR6, UNC119, WNT2

Column: 12864_2025_11364_MOESM1_ESM.xlsx-Table_S2-Unnamed_57
Genes (23): AAK1, ACTA2, ANAPC5, CAT, CHUK, CLU, FIS1, FYN, GLRA2, IGF1R, MED23, MTM1, NAP1L1, NINL, OR5D13, PHLPP1, PIK3R1, RILPL2, SAR1A, SCARB1, SNCA, STX7, TBL1X

Column: 12864_2025_11364_MOESM1_ESM.xlsx-Table_S2-Unnamed_58
Genes (25): ABL1, ABR, ATP6V0C, BAX, BDNF, CAT, CBR4, CEP72, DPEP1, FOXP1, GEMIN8, GNG2, HAO2, KIF2B, LIN7B, NAPB, NCAM1, OR4D9, PRKACA, RBM22, SBDS, SHC3, STK10, TMOD1, WNT9B

Column: 12864_2025_11364_MOESM1_ESM.xlsx-Table_S2-Unnamed_59
Genes (25): APP, CASP9, CAT, CBR4, CCR3, CEP70, CYBA, DAPK2, DNAAF11, DPEP1, GNG10, ITGB1, LMO4, MCM7, MEF2C, NR5A1, PIK3R1, PLCB1, RPH3AL, SEMA3A, SLC5A11, SNCA, SNX27, STAG2, USP33

Column: 12864_2025_11364_MOESM1_ESM.xlsx-Table_S2-Unnamed_60
Genes (25): ARPC1B, CDC45, CDC5L, CEP120, COL9A1, CUL1, DRC1, FGD3, FYN, GALR2, KIT, MAPK9, MEN1, NR5A1, NUDT21, NUP62, PRR5L, RAC1, RBM22, RER1, SFN, SLC5A11, SNCA, TGFA, WASL

Column: 12864_2025_11364_MOESM1_ESM.xlsx-Table_S2-Unnamed_61
Genes (25): ARPC5, ARPIN, BDNF, BTC, CAT, CCNE1, CDC42, CSNK2A2, FIS1, FKBP6, FSCN2, GRPR, LINGO1, LONP1, MED27, MEF2A, MEN1, NAP1L1, SLC17A5, SPARC, SPDL1, SUFU, SYTL2, VRK3, WNT2

Column: 12864_2025_11364_MOESM1_ESM.xlsx-Table_S2-Unnamed_62
Genes (24): ARHGAP10, ARHGEF6, ARPC3, BDNF, CIB1, CLEC3B, COX19, DHFR, DPEP1, FBXW11, FIS1, GNG7, GRM8, MEF2A, MYL12A, NPFF, NUDT21, PLAC8, PLK1, RER1, RPH3AL, TGFBRAP1, WASL, WNT2

Column: 12864_2025_11364_MOESM1_ESM.xlsx-Table_S2-Unnamed_63
Genes (24): ANAPC7, ARHGAP10, ARPC1A, ARPC3, ARPC5, ARPIN, CBR4, CHCHD4, EDN1, ELP4, IL5, KLHL20, LIN7A, NCOA3, PDCL, PRKACA, PSMD11, PTCH1, SCARB1, SFN, SLC26A3, SLC5A11, WNT7A, ZNHIT1

Column: 12864_2025_11364_MOESM1_ESM.xlsx-Table_S2-Unnamed_64
Genes (24): AP4M1, ASF1A, CHRM3, CNTN1, COX19, CSNK1G1, DAG1, DYRK1A, FBLN5, FIS1, IL5, KLHL20, MAP2K5, MEN1, MSH2, NAPB, RHOF, SBDS, SKA1, SLCO3A1, SNCA, SYTL2, TMBIM6, TPR

Column: 12864_2025_11364_MOESM1_ESM.xlsx-Table_S2-Unnamed_65
Genes (22): ACVR1, ARPC1A, CACNB2, CAPN3, CDT1, COPZ1, EEF1A2, FIS1, H2BC15, ITPR3, MEF2A, NAPB, NFKB1, PRKCB, RILPL1, SKA1, SLC2A6, STMN1, TGFBRAP1, THBS4, TMBIM6, UBE2C

Column: 12864_2025_11364_MOESM1_ESM.xlsx-Table_S2-Unnamed_66
Genes (24): ADCY8, AGFG1, ASF1A, CASP4, CHCHD4, CLUL1, DSTN, EDN2, EEF1A2, FASTKD4, GATA5, H1-1, IL15, MINDY3, NLRC4, NUDT21, PRKACA, PRPF19, PSMB7, PTK2, RNF169, SLC44A1, SMC1B, WNT3

Column: 12864_2025_11364_MOESM1_ESM.xlsx-Table_S2-Unnamed_67
Genes (22): ADCY7, AKAP9, AP2A1, AP3S2, ARHGAP10, ARPIN, ATP6V0A2, CCL2, CYBA, FBLN5, GDF10, GET4, ITGB3BP, ITGB6, MINDY3, NDUFAF6, NR5A1, RALBP1, SLC35D2, SLC39A12, SNCA, UBE2C

Column: 12864_2025_11364_MOESM1_ESM.xlsx-Table_S2-Unnamed_68
Genes (22): ABCC2, AP4M1, AQP1, ATP1A2, COX19, EGLN3, FAIM, GAL, ITGB3BP, KLHL20, MAD1L1, MICU1, NCOR2, NINL, NLRC4, PLK1, PPM1L, PRKCQ, PSMD11, RNF20, SBDS, TLR10

Column: 12864_2025_11364_MOESM1_ESM.xlsx-Table_S2-Unnamed_69
Genes (23): ARPC1A, BAX, CDIP1, CDK5R1, CLU, DRC1, FAIM, GNAI1, H1-1, KIZ, MBL2, MED26, MEF2C, MTRF1L, NDUFAF6, NUMA1, PIK3CB, PRKACA, RAB3C, RDX, SLC40A1, TMBIM6, TRAPPC2

Column: 12864_2025_11364_MOESM1_ESM.xlsx-Table_S2-Unnamed_70
Genes (22): ARL6, ASF1A, BAX, CCL20, CDC42, CDC42EP2, CDIP1, DRC1, EEF1A2, GLTP, INCENP, LHCGR, LONP1, MEF2A, MICU1, NDUFS3, PRKAR2A, PTGFR, RAC1, STAG2, THBS4, TRIO

Column: 12864_2025_11364_MOESM1_ESM.xlsx-Table_S2-Unnamed_71
Genes (24): ARPC3, CCNT1, CDC45, CEP135, CLU, DGAT2, ERMN, FASLG, FOXO1, GNAT3, IFT27, IL7, LMO4, LONP1, MINDY3, MIS18A, NDUFS3, NLRC4, NUP210, QRFPR, RILPL1, RPS6KA3, UBE2C, VNN1

Column: 12864_2025_11364_MOESM1_ESM.xlsx-Table_S2-Unnamed_72
Genes (22): ASNS, AUNIP, BAX, CASP4, CBLB, CCNE1, EMP2, FAS, FYN, GPR37L1, ITGB6, KANSL2, MFF, NLRC4, NUP133, PLCG1, POMC, RAC1, RBL1, RGS11, TARBP2, VNN1

Column: 12864_2025_11364_MOESM1_ESM.xlsx-Table_S2-Unnamed_73
Genes (23): ABL1, AKT1S1, AP3S2, ARPC3, ASNS, AVPR2, CASP9, CSRP3, FAIM, FBXO5, GABRA4, IFT20, KCTD5, MIF, NDUFAF6, PDCL, PDZK1, PKD2, PLAC8, PLCB4, PLK1, RAC1, TLR2

Column: 12864_2025_11364_MOESM1_ESM.xlsx-Table_S2-Unnamed_74
Genes (23): AP2B1, BAP1, BCL2, CDIP1, CHUK, CXCL5, GNG2, IFT20, IL5, LAMA1, LMO4, LONP1, MICU1, MTM1, MTOR, OR8B4, P2RX4, PLAC8, PPP2R5E, PSMD11, RAC2, SAR1A, TMOD1

Column: 12864_2025_11364_MOESM1_ESM.xlsx-Table_S2-Unnamed_75
Genes (22): ADCY1, ANAPC10, APP, BCL2, CLU, DYRK1A, GPR37L1, ITGB1, KIF2B, MIF, MSH2, PDCL, PIK3CA, PLA2G4A, PRKAR2B, RAC1, RBPJ, SPTBN1, SPX, TLR10, VAPA, VPS29

Column: 12864_2025_11364_MOESM1_ESM.xlsx-Table_S2-Unnamed_76
Genes (23): AGTR1, ANKRD54, APP, ARPC1B, BAX, CAT, CIB1, CLTC, DCTN1, FES, FYN, H1-1, IL5, LYST, MIS18A, MSH2, NDUFS3, OR5B3, RAB3C, SLC35B4, TNS4, TRAF2, VNN1

Column: 12864_2025_11364_MOESM1_ESM.xlsx-Table_S2-Unnamed_77
Genes (23): ATP6V0A2, BTBD9, CAT, CETN1, CLTA, DGCR8, FGD2, FURIN, HINT2, IFT20, MEN1, MSH2, PRKAR2B, RAB11A, RAD1, RAPGEF2, SEC13, SLC5A11, SPDL1, TNS4, VIM, VIP, VNN1

Column: 12864_2025_11364_MOESM1_ESM.xlsx-Table_S2-Unnamed_78
Genes (21): ASNS, CAPN3, CCRL2, CDT1, CEP43, FOXP1, GPR68, HINT2, KDM8, LMO4, MEN1, NLRC4, PLK1, PSMB10, PSMD11, RAC2, RIPK2, SLC15A1, TACR2, VPS33B, WASL

Column: 12864_2025_11364_MOESM1_ESM.xlsx-Table_S2-Unnamed_79
Genes (23): ADCY3, ADCY9, ARPC5, ATP6V0D2, CDC7, CDK5R1, EDN1, H1-1, KCTD5, KDELR2, LIMK2, MICU1, MYL12A, PLAC8, PLK1, PLXNC1, PSMB7, RAC1, RDX, SLU7, SPARC, TCF7L1, WASL

Column: 12864_2025_11364_MOESM1_ESM.xlsx-Table_S2-Unnamed_80
Genes (22): APP, ARL6, ARPC5, ATP6V0A2, BCL2, CDK5R1, FIS1, GABRB1, GHRH, HIF1A, IL7, ITGB3BP, LAMB1, LIMK2, MEF2C, PIK3IP1, PPP3CA, PTTG1, RAC1, RPL11, TPR, TRAF6

Column: 12864_2025_11364_MOESM1_ESM.xlsx-Table_S2-Unnamed_81
Genes (22): ADAMTS2, AQP1, BCAR3, BUB1B, CAT, CCR9, COL4A6, EIF4EBP1, FAS, FIS1, FSCN2, GPR158, IL7, MAD1L1, MIS18A, MSH2, MYO1D, NAPB, PKD2, PPARA, PRKAR1B, SLC10A6

Column: 12864_2025_11364_MOESM1_ESM.xlsx-Table_S2-Unnamed_82
Genes (21): ACVR1, APH1A, BAX, CASR, CENPP, CLTC, FAS, FGF14, FHL2, KCNQ2, MTM1, NUMA1, PRPF19, PRPF3, PSMD11, RAC2, SLC28A3, TNS4, UHRF1, WASL, ZNHIT1

Column: 12864_2025_11364_MOESM1_ESM.xlsx-Table_S2-Unnamed_83
Genes (21): ARPC5, BABAM2, BUB1, CCNE1, COL3A1, CSE1L, CYBA, EMP2, FHL2, GPR37L1, HINT2, INCENP, LUC7L3, MCMBP, MIF, NAPB, OR1J2, RDX, RHCG, TARBP2, TLR2

Column: 12864_2025_11364_MOESM1_ESM.xlsx-Table_S2-Unnamed_84
Genes (21): AGRN, ARL6, CLTA, DGKD, FEM1A, FIS1, FYN, GNB4, HMGN3, HUS1, IFT20, KCNH1, KCTD5, MEF2C, MIF, MSH3, NR2C1, PLK1, PSMA2, SBDS, STMN1

Column: 12864_2025_11364_MOESM1_ESM.xlsx-Table_S2-Unnamed_85
Genes (21): AP2B1, ATP4A, CDC42EP2, CDK5R1, CEP135, COL6A2, DRC1, EDA, FGD4, FGF23, GNB1, LIN52, MEF2C, MIS18A, MYDGF, NAPB, PRKACA, PRPF19, RSRC1, SAR1A, VPS29

Column: 12864_2025_11364_MOESM1_ESM.xlsx-Table_S2-Unnamed_86
Genes (20): DAP, DCTN6, DSTN, ERMN, EXOSC2, FGF13, GNG5, IL7, LYST, MAP3K13, MIF, MYDGF, NECAP1, PSME1, RBL1, SLC2A3, SRC, THBS4, TMEM231, ZFYVE27

Column: 12864_2025_11364_MOESM1_ESM.xlsx-Table_S2-Unnamed_87
Genes (19): ABR, ACTA2, ADCY7, CIB1, CUL2, DAP, FAS, FBXO5, GNAT1, KPNA7, LONP1, MSR1, MYO5B, PGK1, PITPNA, PRPF19, PSME2, SCARB1, VIP

Column: 12864_2025_11364_MOESM1_ESM.xlsx-Table_S2-Unnamed_88
Genes (18): AIFM2, CAV1, CCL20, CDC42, CIB1, CYBA, FAS, FHL2, GLE1, MSH2, PIAS2, PPP2R5E, PRKCH, REEP4, SLC13A1, TUBGCP3, UNC5B, VPS33B

Column: 12864_2025_11364_MOESM1_ESM.xlsx-Table_S2-Unnamed_89
Genes (18): AIFM2, AIMP2, ANAPC10, ARPC3, ATP8B4, CEP43, CSRP3, EDA, FAS, IGFBP4, KCTD5, KDELR2, MAP1LC3B, MIF, MYL12B, PIK3R1, SBDS, SLC10A6

Column: 12864_2025_11364_MOESM1_ESM.xlsx-Table_S2-Unnamed_90
Genes (20): AIMP2, ASPN, ATP1A2, CACNB4, DCTN1, DRC1, HGS, INPP1, MEF2C, MIF, MTRF1L, PSMB2, PTGER3, RAC1, RAC2, SAR1A, STK4, TPM3, TRAF6, WASL

Column: 12864_2025_11364_MOESM1_ESM.xlsx-Table_S2-Unnamed_91
Genes (20): AAK1, AK1, AP3B1, ATP2C1, CDC42, CITED2, CXCR5, DRC1, GSK3B, MEF2C, MIF, NACA, PKD2, PPP2R2A, RAPGEF2, SEC13, STK4, TARBP2, TMEM231, VAPA

Column: 12864_2025_11364_MOESM1_ESM.xlsx-Table_S2-Unnamed_92
Genes (17): AAK1, CAPN3, CEP120, COPB1, HTR3A, IL5, ITGB1, LONP1, MYDGF, PDCL, PPY, PSMB10, PSMC1, RAPGEF2, SEMA5A, STK4, TNNC1

Column: 12864_2025_11364_MOESM1_ESM.xlsx-Table_S2-Unnamed_93
Genes (20): AQP1, AUNIP, CAPN3, CDC42, CDC7, CXCL5, DAP, FIS1, FSCN2, GTF2H3, IL5, MITF, MTM1, PPARG, PYY, RB1, SLC43A2, SPDL1, SRGAP1, TMOD1

Column: 12864_2025_11364_MOESM1_ESM.xlsx-Table_S2-Unnamed_94
Genes (19): AQP1, AQP4, ARPC3, AVPR2, CAMK2N1, CEP43, CIB1, CRH, CSE1L, FBLN5, FOXO1, ITGB1, ITSN1, L3MBTL2, NAPB, NRP2, PTTG1, SMAD3, YWHAG

Column: 12864_2025_11364_MOESM1_ESM.xlsx-Table_S2-Unnamed_95
Genes (18): AIFM2, APP, ARPC1B, ARPC3, BABAM2, BUB1B, C1D, CCND2, CIB1, EXOSC2, EXOSC9, FOXO1, PDPK1, PKP3, PRPS1, RHOF, SDCBP, SLC32A1

Column: 12864_2025_11364_MOESM1_ESM.xlsx-Table_S2-Unnamed_96
Genes (18): AGTR1, AIMP2, ATP7A, BABAM2, CAPN3, CENPP, CFDP1, FYN, H1-1, KLHL20, MYL12A, NCOA6, OR10A7, ORMDL1, PLCG1, PRKACA, RAC2, URI1

Column: 12864_2025_11364_MOESM1_ESM.xlsx-Table_S2-Unnamed_97
Genes (18): AGFG1, AP2B1, ATP6V0A2, ATP6V1B1, BUB1, CAV1, CFDP1, GAST, GNG10, MTOR, PPARG, PRPF19, RAC2, RAPGEF2, SLIT2, STK4, TARBP2, THBS4
